Paper: PMC6528256
Gene lists read by software from the paper's tables and supplementary files (Rummagene). Names were converted to human gene symbols, whatever the organism studied; row order is not kept.

Column: 13059_2019_1701_MOESM7_ESM.xlsx-Table_S6-Unnamed_2
Caption: cis-circQTLs with a circular ratio instead of circCPM. Following the same pipeline, we detected 228,5**7**  Table S6. List of 196,255 circQTLs. (XLSX 14566 kb)
Genes (1094): AAGAB ABCA10 ABCD3 ACER3 ACSL3 ACSS3 ADAM22 ADAM32 ADAMTS19 ADGRB3 ADGRL3 ADNP ADTRP AEBP2 AFDN AFF1 AFF4 AGBL4 AGPS AIG1 AK9 AKAP10 AKAP13 AKT3 ALAS1 ALG8 AMD1 ANK1 ANK3 ANKAR ANKRA2 ANKRD13C ANKRD26 ANKRD30B ANKRD42 ANKS1B ANO5 AP3B1 APBB2 APLF AQR ARAP2 ARB2A ARFGEF1 ARFGEF2 ARHGAP10 ARHGAP12 ARHGAP26 ARHGAP32 ARHGAP5 ARHGEF10 ARHGEF12 ARID1B ARIH2 ARL14EP ARMC2 ARMC9 ARMH3 ARSB ASAP1 ASCC3 ASH1L ASIC2 ASPH ASTN2 ASXL3 ATAD2B ATE1 ATF1 ATF2 ATF6 ATF7IP2 ATG10 ATG4C ATG7 ATM ATP10B ATP23 ATP5F1C ATP6V0A2 ATP8A1 ATP8A2 ATP8B1 ATP8B4 ATP9B ATRNL1 ATXN2 AVL9 AXDND1 BACE2 BACH2 BARD1 BASP1 BAZ1A BBOF1 BBS7 BBS9 BCL2L13 BDP1 BIVM BKGD BLTP1 BMAL2 BMPR1B BNIP2 BOC BRF1 BRINP2 BRWD1 BTAF1 BTBD7 C1GALT1 CABCOCO1 CACNA1A CACNA2D3 CADPS CAMLG CAMSAP1 CAMTA1 CAPN7 CAPRIN2 CARMIL1 CAST CCAR1 CCDC102B CCDC134 CCDC146 CCDC148 CCDC192 CCDC3 CCDC57 CCDC7 CCDC88A CCDC90B CCDC91 CCZ1 CD163L1 CD2AP CDC42BPA CDK13 CDK19 CDKAL1 CDYL2 CEMIP2 CENPC CEP112 CEP128 CEP192 CEP290 CEP350 CEP44 CEP70 CEP85 CEP85L CERCAM CFAP161 CFAP210 CFAP263 CFAP53 CFAP69 CHAF1B CHD1L CHD9 CHPT1 CHRM3 CLEC2D CLHC1 CLK1 CLNS1A CLOCK CLPX CNIH3 CNOT1 CNST CNTLN CNTN3 CNTN4 CNTNAP2 COBL COG2 COG3 COG5 COG6 COL21A1 COL24A1 COL26A1 COL28A1 COP1 CORIN CPEB1 CPEB2 CPLANE1 CPNE3 CPNE8 CPQ CPSF2 CPVL CRAMP1 CRBN CREBRF CRIM1 CRKL CRLF3 CRPPA CRY2 CSGALNACT1 CSMD1 CSMD2 CSMD3 CSNK1G3 CSTF3 CTNNA2 CUL2 CUL5 CWC27 CYP2C19 CYTH3 DCAF17 DCBLD2 DCP2 DCUN1D4 DENND1A DENND1B DENND4A DENND4C DENND5B DGKB DGKE DGKH DGKI DHTKD1 DHX35 DIPK2A DLG1 DLST DMXL2 DNA2 DNAAF9 DNAH14 DNAH5 DNAH6 DNAH7 DNAI4 DPP10 DPY19L1 DPYD DPYSL5 DRC1 DRC8 DYM DYNC2H1 DYNC2I1 DYNC2LI1 ECPAS EDEM3 EEA1 EED EEF1AKMT1 EEF2K EEPD1 EFCAB11 EFCAB13 EFCAB6 EFR3B EGLN1 EHMT1 EIF2AK4 EIF4E3 ELAPOR1 ELF2 ELMOD2 ELMOD3 ELP2 EMB EMC2 EML6 EMSY ENGASE ENOX1 EP300 EPB41 EPB41L2 EPB41L4B EPC1 EPHA6 ERBIN ERC1 ERC2 ERCC5 ERCC6L2 ERCC8 ERI3 ERMARD ESCO1 ESRRG EVI5 EXO5 EXOC2 EXOC6 EXT2 EZH1 FAF1 FAM114A2 FAM120B FAM135B FAM13B FAM13C FAM171B FAM185A FAM228B FANCL FANK1 FARP2 FARS2 FARSA FASTKD1 FBXL13 FBXL4 FBXO34 FBXO42 FBXO7 FBXW8 FCHO2 FECH FER FEZ2 FGF12 FGFR1 FGGY FHIP2A FIRRM FKBP9 FLT3 FLVCR1 FMN1 FMN2 FMNL2 FNBP1L FOCAD FOXJ3 FOXK2 FOXN2 FRAS1 FRMD4A FRY FTO FUT8 GALK2 GALNT13 GAN GAPVD1 GARIN1A GARNL3 GARRE1 GAS2 GCC2 GCFC2 GCLC GDAP1 GFPT1 GGPS1 GIGYF2 GIN1 GKAP1 GLB1 GLCCI1 GLG1 GLT1D1 GLT8D2 GMPS GNAO1 GNAQ GNB4 GNE GNPNAT1 GON4L GOSR1 GPCPD1 GPHN GPR137C GPR158 GPR161 GRAMD4 GRB10 GRIA1 GRIK1 GRIK4 GRK4 GRM7 GRM8 GSAP GTF2F2 HACE1 HAGH HAT1 HDAC4 HDAC5 HEATR5B HECTD1 HECW2 HERC1 HERC4 HERPUD2 HIBADH HIPK2 HIVEP2 HIVEP3 HMGCLL1 HNRNPA1L2 HP1BP3 HPS5 HSD17B12 HSPBAP1 HYCC1 HYDIN IARS1 IBTK IFNLR1 IFT122 IFT46 IFT57 IFT74 IFT88 IGSF9B IL12RB2 INKA2 INPP4B INPP5B INTS2 INTS8 INTU IPO8 IQGAP1 ITGA9 ITGB8 ITPR2 ITSN1 JAK2 JAKMIP1 JHY JMJD1C KANSL1L KATNA1 KATNAL1 KATNAL2 KCNH1 KCNH7 KCNIP4 KCNK2 KCNMB4 KCNT2 KDM1B KDM4C KDM5A KDM5B KHDRBS2 KIAA1217 KIAA1958 KIF16B KIF24 KLHDC10 KLHDC4 KLHL21 KLHL24 KLHL3 KLHL41 KLHL7 KLHL8 KRABD5 KTN1 L2HGDH LAPTM4B LARGE1 LARP1B LARP4 LARP4B LATS1 LCA5 LCLAT1 LDB2 LGR4 LIFR LIMCH1 LIN54 LINS1 LMAN2L LMF1 LMTK2 LNPK LRBA LRIG2 LRP11 LRP1B LRRC37B LRRC7 LRRC8C LRRFIP1 LYST MACROD2 MAD1L1 MAGI3 MAIP1 MALT1 MAN1A2 MAN2A1 MANBA MAP2K4 MAP2K5 MAP3K21 MAP3K5 MAP4K5 MAPDA MAPK14 MAPK4 MAPKAP1 MARK1 MARK4 MAST1 MAST4 MBOAT2 MCF2L2 MCM3AP MCTP1 MCTP2 ME1 MED12L MED13 MED23 MESD METAP1 METTL25 METTL3 METTL8 MFAP3 MGA MGAT5 MICAL3 MICU3 MIER1 MIOS MIPOL1 MKLN1 MKX MLH3 MLIP MOB1A MON2 MPHOSPH8 MPHOSPH9 MPP7 MPZL1 MRM3 MRPL3 MRPS35 MRS2 MRTFB MSH3 MSRA MTA3 MTHFD1L MTNAP1 MTRF1 MTSS1 MTUS1 MUTYH MYH10 MYO16 MYO1D MYO5C MYSM1 NAA16 NAALAD2 NAB1 NALCN NALF1 NBAS NCOA1 NDST3 NDUFA9 NDUFS1 NEBL NEK1 NEK10 NEK11 NF1 NFASC NFATC3 NFKB1 NFU1 NFXL1 NIM1K NMD3 NME7 NME9 NMNAT3 NMT1 NOL4 NOP14 NPAS3 NPHP3 NPLOC4 NPM1 NPRL3 NR3C2 NRG1 NRG3 NRIP1 NRXN1 NSD1 NSMAF NSUN2 NSUN6 NT5DC3 NTRK3 NUP133 NUP205 NUP35 NUP54 NUP98 OGDH OMA1 OPTN ORC2 ORC4 ORC5 OSBPL1A OSBPL3 OTOGL OTUD3 PACRGL PAFAH1B2 PAK2 PALS2 PAN3 PAPOLA PAPOLG PAPSS1 PARP2 PASK PATJ PBX3 PCCA PCED1B PCMTD1 PCNT PCNX1 PCNX2 PCSK5 PCYOX1 PDCD11 PDE3B PDE4D PDE7B PDE8A PDHX PDK1 PDS5A PDSS1 PDZD2 PEAK1 PER2 PER3 PEX3 PGAP1 PHACTR3 PHACTR4 PHF20 PHLPP2 PHTF1 PHYH PIAS2 PIBF1 PID1 PIGN PIK3C2A PIK3C2B PINX1 PITRM1 PKD2 PKN2 PKNOX1 PKP4 PLAAT1 PLCL2 PLD1 PLEKHA8 PLEKHH2 PLOD2 PLXNA2 PLXNC1 PMS1 PMS2 POC1B POC5 POFUT3 POGLUT2 POLI POLN POU6F2 PPA2 PPFIA2 PPHLN1 PPIG PPIL4 PPP1R12B PPP2R5C PPWD1 PRDM15 PRELID2 PRICKLE2 PRIM2 PRIMPOL PRKACB PRKCA PRKCE PRKD3 PRKRIP1 PRMT3 PRPF40A PRR4 PRTFDC1 PSD3 PSEN1 PSMB1 PTBP3 PTGR1 PTK2 PTPN12 PTPN13 PTPN9 PTPRA PTPRD PTPRR PTPRT PUM1 PUS7L PXYLP1 QRICH2 QTMAN R3HCC1L R3HDM1 R3HDM2 RAB23 RAB3IP RAB4A RAB5A RAD18 RAD50 RAD54B RALGAPA1 RALGPS1 RAPGEF2 RAPGEF5 RARS1 RASGRF2 RASSF8 RBBP8 RBM23 RBM26 RBM33 RCL1 REEP1 REPS1 REV1 REV3L RFC1 RFC4 RGS22 RGS7 RHBDD1 RHOT1 RIC3 RIMBP2 RIMS2 RMDN1 RMDN2 RNASEH2B RNF10 RNF144A RNF168 RNF216 RNF24 RNGTT RNPC3 ROCK2 RORA ROS1 RPL14 RPS6KA2 RPS6KC1 RPTOR RSBN1L RSF1 RSPO2 RSRC1 RTN4 RUFY1 RYK RYR2 RYR3 SAAL1 SANBR SAXO6 SBDS SBF2 SCAF8 SCAI SCAP SCAPER SCARF1 SCLT1 SDCCAG8 SEC63 SENP1 SENP5 SENP6 SEPTIN10 SEPTIN7 SERGEF SERPINE2 SETD2 SETDB2 SFI1 SFMBT1 SGCD SGMS1 SHKBP1 SHOC1 SHPRH SHQ1 SIPA1L2 SIRAL2 SIRT5 SKAP2 SLAIN2 SLC12A2 SLC15A4 SLC17A5 SLC25A16 SLC25A24 SLC25A26 SLC2A13 SLC30A6 SLC33A1 SLC38A6 SLC38A9 SLC39A10 SLC39A8 SLC4A7 SLC5A11 SLC6A7 SLC9D1 SLF2 SLMAP SMAD4 SMAD5 SMARCAD1 SMARCC1 SMG1 SMYD3 SNTB2 SNTG1 SNTG2 SNX13 SNX29 SORCS1 SORCS3 SOS2 SOX5 SPAG1 SPAG16 SPATA7 SPATS2L SPECC1 SPG11 SPICE1 SPPL2A SPTLC2 SRBD1 SRD5A1 SSBP2 SSX2IP ST3GAL3 ST3GAL6 ST6GAL2 ST7L STAG1 STAM STAMBPL1 STAU2 STK3 STK33 STK39 STPG2 STRBP STT3B STXBP4 STXBP5 STYX SUCO SUMF1 SUPV3L1 SUSD1 SUV39H2 SWAP70 SWT1 SYN3 SYNE1 SYPL1 SYT9 SYTL2 TADA1 TAF2 TAMM41 TANC1 TARBP1 TASOR TASOR2 TAX1BP1 TBC1D1 TBC1D12 TBC1D22B TBC1D31 TBC1D32 TBCD TBCK TCAIM TCERG1L TCTN2 TDRP TET1 TEX26 TEX9 TFDP2 THADA THUMPD3 TIMMDC1 TIPIN TLR6 TM7SF3 TMEM108 TMEM117 TMEM128 TMEM131 TMEM135 TMEM165 TMEM181 TMEM229B TMEM232 TMEM245 TMEM268 TMEM87B TMTC1 TMTC2 TNFRSF11A TNKS2 TNPO1 TOR1AIP1 TPP2 TPST1 TRAPPC10 TRAPPC12 TRAPPC9 TRIM33 TRIM37 TRIM9 TRIT1 TRPC1 TRPC4 TRPM3 TRPM7 TRPS1 TSGA10 TSNARE1 TTBK2 TTC12 TTC13 TTC19 TTC3 TTC39C TTC7B TTL TTLL1 TTLL11 TTLL5 TUSC3 UBAP2 UBE2G1 UBE2K UBE2Q2 UBE2R2 UBE3B UBQLN1 UBR2 UBXN2A UBXN4 UGGT2 UGT8 UIMC1 ULK4 UMAD1 UMPS UNC13B UNC13C UNC79 URI1 USP14 USP34 USP45 USP6NL UTP4 VIRMA VPS13A VPS35L VPS37A VPS53 VPS54 VRK3 VWA8 VWC2 VXN WDPCP WDR17 WDR19 WDR20 WDR27 WDR31 WDR37 WDR41 WDR49 WDR70 WHAMM WWOX XKR9 XRCC4 XRN2 XRRA1 XYLT1 YEATS2 YTHDC2 YY1AP1 ZBBX ZBTB11 ZBTB49 ZC3H6 ZCCHC2 ZCRB1 ZCWPW2 ZDHHC20 ZDHHC21 ZEB1 ZFAND3 ZFAT ZFYVE16 ZFYVE28 ZGRF1 ZNF124 ZNF133 ZNF14 ZNF276 ZNF292 ZNF350 ZNF365 ZNF382 ZNF407 ZNF420 ZNF438 ZNF490 ZNF493 ZNF518A ZNF536 ZNF559 ZNF566 ZNF573 ZNF577 ZNF583 ZNF585B ZNF586 ZNF589 ZNF610 ZNF644 ZNF66 ZNF680 ZNF727 ZNF737 ZNF79 ZNF791 ZNF800 ZNF85 ZNF880 ZNF91 ZRANB3 ZSCAN26 ZZEF1

Column: 13059_2019_1701_MOESM8_ESM.xlsx-Table_S7-Unnamed_2
Caption: Canonical back-splicing signals are required for circularization [1**8**]  Table S7. The detail of circQTL SNPs located in the splicing site. (XLSX 17 kb)
Genes (19): ABCA10 ATP8B4 CCDC7 DGKH DYM ELMOD2 HYDIN KLHL24 NEK10 NSMAF NUP35 PPIG PTPRT SPATA7 STXBP4 TAMM41 TBC1D31 TOR1AIP1 WDR27

Column: 13059_2019_1701_MOESM4_ESM.xlsx-Table_S3-Unnamed_1
Caption: analyzing Ribo-Zero RNA-seq data from postmortem DLPFC samples collected from 258 schizophrenia (SCZ) patients, 5**4**  Table S3. Details of RT-PCR primers for validation of 13 selected circRNAs. (XLSX 10 kb)
Genes (13): AKT3 ATRNL1 ATXN1 DGKB DGKI ERC1 HOOK3 KPNA5 MDGA2 NALCN NRXN1 SIPA1L1 SLC4A10
